Source: Rummagene, which extracts columns of genes from supplementary tables. Genes are given as human symbols even where the study used another organism, and not in the table's order.

Genes (100): ASF1B, ATAD2, AUNIP, BLM, BRCA1, BRIP1, C1QTNF2, CCNE2, CD247, CDC25A, CDC45, CDC6, CDCA4, CDCA5, CDK2, CDT1, CENPK, CENPU, CHAF1A, CHAF1B, CHEK1, CLSPN, DHFR, DSCC1, DSN1, DTL, E2F1, E2F2, E2F7, E2F8, ESCO2, EXO1, FAM111B, FAM81A, FANCD2, FEN1, GINS1, GINS2, GINS3, GINS4, GMNN, H1-3, H1-5, H2AC12, HELLS, KIF24, LIG1, MASTL, MCM10, MCM2, MCM3, MCM4, MCM5, MCM6, MCM7, MCM8, MELK, MMS22L, MND1, MNS1, MPP1, MYB, MYBL2, ORC1, PAPOLB, PASK, PCLAF, PCNA, PKMYT1, PLAUR, POLA2, POLD3, POLE2, POLQ, PRIM1, PSMC3IP, RAD51, RAD51AP1, RAD54L, RBL1, RECQL4, RFC2, RFC4, RFC5, RMI2, RRM2, SH3GL3, SKA3, SMCO4, SYTL4, TCF19, TEDC2, TK1, TP73, TYMS, WDHD1, WDR76, XRCC2, ZNF367, ZWINT
Column: NIHMS2000721-supplement-2.xlsx-top_genes_of_scHPF_factors-Cell-Cycle-1

Genes (100): APOLD1, ARHGAP11A, ARHGEF39, ARL6IP1, ASPM, ATP8B3, AURKA, AURKB, BIRC5, BORA, BUB1, BUB1B, CCNA2, CCNB1, CCNB2, CCNF, CDC20, CDC25C, CDCA2, CDCA3, CDCA8, CDK1, CDKN2D, CDKN3, CENPA, CENPE, CENPF, CEP55, CIT, CKAP2L, DEPDC1, DEPDC1B, DLGAP5, ECT2, ERN2, ESPL1, FOXM1, GAS2L3, GTSE1, HJURP, HMGB2, HMMR, INCENP, IQGAP3, KIF11, KIF14, KIF18A, KIF18B, KIF20A, KIF23, KIF4A, KIF4B, KIFC1, KNL1, KNSTRN, KPNA2, LMO7, MKI67, MXD3, MYLK2, NCAPD2, NDC80, NEIL3, NEK2, NEURL1B, NMU, NT5DC4, NUF2, NUSAP1, PBK, PIF1, PIMREG, PLK1, PRC1, PRR11, PTTG1, RACGAP1, RDM1, REEP4, RUMY2, RUMY3, RUMY4, SACK1D, SGO1, SGO2, SMTN, SPAG5, SPC24, STARD8, STK17B, TACC3, TIPE1, TMEM71, TOP2A, TPX2, TROAP, TTK, TUBA1C, UBE2C, UBE2S
Column: NIHMS2000721-supplement-2.xlsx-top_genes_of_scHPF_factors-Cell-Cycle-2

Genes (99): ACTL6B, ASXL3, BHLHE22, BICDL1, BTBD17, CACNG8, CBFA2T3, CD24, CDH15, CDH22, CDH5, CELF3, CELF4, CELF5, CHGA, CHGB, CLSTN2, CNR1, CNTN2, CPLX2, CPNE6, CTNNA2, DCLK1, DLX5, DNAJC5G, DTX1, EBF2, EDIL3, ELAVL4, EPHB2, EYS, FNDC5, FOXS1, GABRB3, GPR27, GSX1, HGD, IL7, INSM2, IRAG1, KCNK3, KCNN1, KCNT2, KIF19, KLHL35, LHX1, LRRN2, MAF, MAP3K9, MAP6, NEUROD1, NEUROD2, NEUROD4, NEUROD6, NHLH1, NMNAT2, NRSN1, NRXN1, NRXN2, NSG1, P2RY1, PAK5, PCDH18, PCDH19, PCDH8, PDE1A, PLEKHA6, PPP1R17, PRDM8, PRKAA2, RASD2, RELN, RPRM, SAMD14, SCN3A, SCN3B, SCRT1, SCRT2, SERPINI1, SEZ6L, SH3GL2, SLC30A3, SLITRK1, SLITRK3, SMPD3, SRRM3, SSTR2, ST18, STMN2, STMN4, SYT4, TAC3, TCEAL5, THSD7A, TMEM59L, TRIM36, TRIM54, TTBK1, ZNF385D
Column: NIHMS2000721-supplement-2.xlsx-top_genes_of_scHPF_factors-NPC-late

Genes (90): ACMSD, ANK3, ANKS1B, AP1S3, ARHGEF38, ASB10, ATG10, B3GNT4, C22orf15, C3orf49, CAPN12, CAPN3, CARD6, CCDC192, CEP126, CERKL, CFAP126, CFTR, CIDEB, CLDN22, CLEC4M, CMTM1, CNTD1, COL6A3, CRLF1, CRX, CRYBG3, CXCR5, DLEC1, EFNA2, EFNA5, FAM13C, G6PC2, GDF9, GJB7, GLIPR1, GPR62, H4C9, HEATR4, HTR2B, ITGBL1, ITM2A, KCP, KSR2, LDLRAD2, LNX1, LOX, LRRC75A, LXN, MCMDC2, MLANA, MRAP, MSRB3, NAALAD2, NAALADL1, NR1I3, NRG3, OGN, OMD, PCP2, PGAM4, PLN, PLXNC1, PRRG3, RAG2, RNF39, RNF43, RSPH10B, RSPH10B2, SKOR2, SLA2, SLC18A2, SLC3A1, SLC5A2, SLC5A9, SNCB, SPATA31H1, SPNS2, STBD1, SYNC, TGM4, TLDC2, TUBB1, USP44, USP50, UTS2B, WDR38, ZACN, ZBTB12, ZNF135
Column: NIHMS2000721-supplement-2.xlsx-top_genes_of_scHPF_factors-NPC-OPC-late

Genes (99): ABAT, ADAMTSL2, ADCY2, AKAP3, ALOXE3, ARID3C, ARMCX3, ARPP21, ASB5, B3GALT2, BEX1, BMP6, BRINP2, BRINP3, CA10, CALCRL, CDH23, CDHR4, CDK5R2, CGA, CHRND, COL8A1, CRB1, CYTH1, DACH2, DENND1B, DNAH10, DPF3, EHHADH, ENPP6, EPHB1, EREG, ERICH4, EVI2A, FETUB, FRAT1, FREM3, FRMD4B, FYB1, GALNT9, GPC3, GPR151, HCN1, HRG, HS3ST6, HSPB3, IGF2, IKZF2, IL23R, KASH5, KIF26B, KLHL31, KLRC2, KY, LAMA2, LRRN1, LRRTM3, MAP1A, MAPK4, MPZL3, MYRIP, NOS1, OLIG1, OPCML, OR7D2, PCDHA2, PDZRN4, PHACTR3, PLS1, POU6F2, PPIAL4E, PTPRO, RAB11FIP4, RBFOX3, RGS2, RHEX, RNASEL, RNF31, SCAND3, SH3BGRL2, SHE, SIX2, SLC18A1, SLC1A1, SLC2A13, SLC34A3, SLC8A3, SMIM11, SV2C, SYNDIG1, THNSL2, THTPA, TMEFF2, TMEM163, TNS3, TSGA10IP, TSPAN15, TTC16, VGLL2
Column: NIHMS2000721-supplement-2.xlsx-top_genes_of_scHPF_factors-NPC-OPC-early

Genes (100): ACVRL1, ADGRL2, AJM1, AKAP6, AKR1C1, AKR1C3, ALB, ALOXE3, APCDD1, ASIC3, ATP6V0A4, AXDND1, BCAS1, BMPER, BRINP1, CARMIL3, CCL17, CD8A, CDYL2, CMTM5, COL5A3, CYSLTR2, DACH2, DDI1, DNAAF3, DSCAM, DSCAML1, ELFN2, ENPP2, ENPP6, ESRP1, ESRRB, EVI2B, EXTL1, F5, FAM107A, FERMT1, FGF13, GAL3ST1, GPD1, GPR17, GREM1, HBZ, JPH1, KLRC2, LGI3, LIMS2, MATN1, MBP, MMP17, MOG, MPZ, MYO7B, MYRIP, NPM2, OLFM2, OPALIN, OPTC, OTOG, PARD3B, PEAR1, PHYHIP, PLEK2, PLXDC1, PPP1R16B, PRR18, PTGDS, PTH2R, PTPRM, REPS2, RINL, RYR1, S100A1, SCUBE2, SELL, SFTPC, SIRT2, SLC18A1, SLC24A2, SLC34A1, SMIM10L2A, SMIM5, SNPH, SPRR2B, SPTBN5, SUSD2, TMEM132B, TMEM229B, TMEM63C, TMOD1, TNR, TNS2, VTCN1, WDR72, XK, ZAP70, ZNF469, ZNF474, ZNF488, ZP1
Column: NIHMS2000721-supplement-2.xlsx-top_genes_of_scHPF_factors-OPC-early

Genes (98): ACSF2, ADAM21, ADORA1, AGBL4, ALDOB, ALK, ALPL, APOD, ATP2B4, BMERB1, BMP4, C2orf80, C6orf132, CA6, CACNA1D, CD82, CDK14, CHL1, CSGALNACT1, CSPG5, CTXND1, DLG2, DLGAP1, DSCAML1, DUSP6, EBLN1, FADS6, FAM89A, FOXD4L4, FRMPD1, GHR, GNAT2, GNG7, GPR17, GPR22, GRID2, GRIN2D, GRM6, GSX2, HES1, HMGA2, IGSF5, INKA1, ITGA8, ITIH6, JCAD, JMJD7-PLA2G4B, KAT2B, KCND3, KCNIP1, KIAA1755, KLK6, LRRC4C, LRRTM4, LUZP2, MACROD2, MAGED4, MASP1, MS4A7, NAP1L3, NSG2, OLIG1, PAX1, PCDH10, PCDH12, PDE1C, PDZD2, POMC, PTPRE, RAB11FIP1, RLN1, RNF180, SCG3, SDK2, SEMA5A, SHANK1, SLC2A7, SORBS2, SP6, SPI1, SPRY4, ST6GAL1, SUCNR1, TGFA, TIMP4, TLCD1, TLX2, TMEM233, TMEM95, TNNI3K, TREM1, TRIM67, TSPAN7, UCMA, UTRN, XKR9, XYLT1, ZCCHC24
Column: NIHMS2000721-supplement-2.xlsx-top_genes_of_scHPF_factors-OPC

Genes (97): ALDH1L2, ALOX12B, ARHGAP9, ASNS, ASS1, ATF3, ATF5, AZGP1, BEX2, BGN, BHMT2, C1QTNF9B, CALCB, CARS1, CEBPG, CFAP107, CFAP61, CHAC1, CLMN, COL21A1, CRB3, CSTA, DCT, DDIT3, DDIT4, DDR2, DHRS2, DHRS3, DMGDH, DSC1, EIF4EBP3, FBLL1, FBN2, FGF21, FUT1, G0S2, GADD45G, GALNT6, GATA3, GDF15, GNLY, GPR183, H2AC18, H2AC6, H2BC5, H4C14, H4C4, H4C8, HERPUD1, HKDC1, INHBE, KCNK15, KLHDC7B, LAPTM5, LHX3, LHX6, LRATD2, LURAP1L, MEI1, MFAP4, MOV10L1, NIBAN1, NPIPA8, NPTX1, NUPR1, NXF3, NXPH4, OR2B6, PCK2, PHGDH, PPP1R3C, PSAT1, RORC, S100P, SCG5, SCN7A, SESN2, SLC1A4, SLC1A5, SLC3A2, SLC6A12, SLC6A9, SLC7A11, SLC7A3, SLC7A5, STC2, TKTL1, TLR6, TPD52L1, TRIB3, TSLP, TSPYL6, TUBE1, ULBP1, UNC5B, VANGL1, WARS1
Column: NIHMS2000721-supplement-2.xlsx-top_genes_of_scHPF_factors-MES-early

Genes (96): ABCB6, ADAMTS8, ADM, AK4, ALDOC, AMPD3, ANG, ANGPTL4, ANGPTL8, ANKRD37, ANKRD62, APLN, ARHGEF37, ARSI, ASCL5, BICDL2, BNIP3, BNIP3L, CA9, CABP1, CACNG5, CFAP96, CRACR2B, DLEU7, DUSP9, DYDC2, EFNA3, EGLN3, ENO1, ESPN, FAM162A, FBLN2, FKBP9, GAPDH, GBE1, GPR146, GREM1, GSN, HNF1A, HOXA11, HRC, IFI30, ISM2, JAK3, KHDC3L, KISS1R, KLHL41, LDHA, LGALS2, LGALS3, MAL, MT3, N4BP3, NRN1, OBSL1, OVCH1, OVCH2, P4HA1, P4HA2, PAMR1, PDE4C, PDK1, PFKFB4, PFKP, PGK1, PLOD1, POFUT4, PPM1J, PPP1R3G, PRELID2, PTGES, PTGES3L, PTH1R, RAB20, RAB42, RARRES2, RORA, S100A1, SARDH, SEPTIN4, SERPINB1, SFTPC, SH2D7, SHISAL2A, SLAMF9, SLC16A3, SPAG4, TBXA2R, TCAF2, TMEM45A, TMEM74B, TNIP1, TNNI1, TPI1, WNT4, ZNF665
Column: NIHMS2000721-supplement-2.xlsx-top_genes_of_scHPF_factors-MES-1

Genes (100): ACHE, ADAMTS1, ADAMTS9, AHNAK, ANXA1, ANXA2, APCDD1L, AQP3, ARHGAP25, ARL4C, ATP1B4, BEAN1, BFSP1, CACNA1F, CAVIN1, CD109, CDC42EP5, CDKN1A, CDKN2B, CHRNA9, CITED1, CLCF1, CLDN4, CNN1, COL1A1, COL22A1, CRABP2, CRYBA4, CRYBB1, DMRTA1, DUSP5, DYNLT4, EGR1, EGR2, EGR3, EMP1, EMP3, FABP5, FLNC, FOSL1, FOSL2, GADD45A, GAP43, GEM, GPRC5A, HBA1, HBA2, HPCAL4, HSPA1A, IGFBP3, IL11, IL6R, INSYN2A, ISG20, KCNF1, KCNH1, KITLG, KLF5, KRT80, LIF, LMNA, MAP3K7CL, MUC12, NES, NFATC2, P3H2, P4HA2, PDGFA, PHLDA2, PTGS1, PTPRN, REM1, S100A10, S100A11, S100A2, S100A3, S100A4, S100A6, SCG2, SERPINB8, SERPINE1, SFRP5, SLC22A4, SLC39A4, SLCO3A1, SOX9, SPOCD1, STX3, SYT12, TGFBI, TIMP1, TMT1B, TNC, TNFRSF12A, TRAF1, TRPM8, VGF, VIM, XIRP1, ZFP36
Column: NIHMS2000721-supplement-2.xlsx-top_genes_of_scHPF_factors-MES-2

Genes (100): ACACB, ACSS3, ADAMTS4, ADGRD1, ANO5, ARHGAP24, ASB9, B3GNT7, BASP1, CAMK2B, CARMIL1, CD44, CDH4, CEP15, CLMP, COL4A6, COL5A2, COPZ2, CRTAC1, CYB5R2, CYP27A1, DOK5, ECRG4, EFR3A, ELOVL2, ENG, FAT3, FGF20, FGF9, FMN1, FRMD3, GAL3ST3, GCNT1, GPNMB, GRHL2, HNMT, HOXB2, HOXB3, HOXD10, HOXD11, HOXD9, HPS1, HRH2, HTATIP2, IGFBP7, ISLR, KCNN4, LAMB3, LDB2, LGI4, LTBP1, MGST2, MMP14, MT1E, MT1M, NRG1, NTM, PITX2, PKIB, PPP1R14A, PRSS12, PRSS21, QPRT, RBPMS, RGS22, RIN3, RIPOR2, RNASE1, RND2, RSPO3, RXRG, SDC2, SELENBP1, SELENOP, SERP2, SHROOM3, SLC1A2, SLC35D2, SLC43A3, SLCO1C1, SNAI2, SPAG1, SPP1, STC1, STRA6, STXBP5L, TAGLN2, TENM1, TFAP2A, TMEM200C, TRIL, TTPA, TWIST2, VPS37B, WFDC1, WNT16, YAP1, ZBTB7C, ZNF630, ZNF662
Column: NIHMS2000721-supplement-2.xlsx-top_genes_of_scHPF_factors-MES-late

Genes (100): A4GALT, ADCYAP1R1, ADIRF, AGT, ALPK2, APOE, AQP4, ARSJ, BBOX1, C1RL, C2CD4A, C6orf15, CCDC160, CCDC74B, CCL2, CFI, CHI3L1, CLU, COL14A1, COL5A1, COLEC11, CPNE5, CRYAB, CSF1, CXCL14, DIPK1C, DKK3, DLX3, DRAXIN, EFNA4, ELFN1, FAM181A, FBXO2, FCGR2B, FGF1, FGFR3, FLVCR2, GABBR2, GARIN1B, GASK1B, GDPD2, GFAP, GNA14, GPER1, GPRC5C, GPX3, GSC, HEPACAM, HEPN1, HES5, HEY1, HEYL, HOPX, HRH1, ID1, ID3, IL32, INHBB, INSYN1, ITPR3, KCNJ16, LCE1D, LCE1E, LFNG, LMO2, MCHR1, MGP, MMD2, MRC2, NGEF, NKAIN4, NNMT, NOG, NOTCH3, OLFML2A, PIPOX, PROS1, PSORS1C1, RBPMS2, RET, RPE65, SAMD11, SDC4, SLC16A9, SLC40A1, SLC4A4, SLC6A1, SLC6A11, SLC6A16, SMAD6, SMAD9, SORBS1, SPARCL1, SYNM, TIMP3, TMC6, TMEM221, TNFAIP2, WNK2, ZNF716
Column: NIHMS2000721-supplement-2.xlsx-top_genes_of_scHPF_factors-MES-AC

Genes (58): ADGRV1, ANO5, ASB15, ATF6B, C11orf21, C1RL, CALHM5, CASK, CCDC150, CLSTN2, CNOT12, COL4A2, CPQ, DACT2, DNAAF5, DYSF, ELOA, EML6, FLG2, GABRA6, GCA, HEPHL1, IL36R, IPO9, KDM5B, KLC4, KRT2, KRT82, MGAM, MXRA8, MYO1F, NLRC5, NR4A1, OLFM1, OR10H1, PTPRO, RPL22L1, RPL3, RTL5, SAMM50, SBF2, SESTD1, SFPQ, SLC22A17, SLITRK3, SMG9, SMYD5, SRC, STXBP5L, SVEP1, TLR5, TUBGCP6, ZC2HC1C, ZFHX4, ZGRF1, ZNF385D, ZNF536, ZNF830
Column: NIHMS2000721-supplement-3.xlsx-Sheet1-id; NIHMS2000721-supplement-3.xlsx-Sheet1-symbol

Paper: PMC11199018
